Paper: PMC6395881
Gene lists read by software from the paper's tables and supplementary files (Rummagene). Names were converted to human gene symbols, whatever the organism studied; row order is not kept.

Column: rsob180241supp13.tsv--LNP1
Caption: Table S12
Genes (496): ACBD4, ACRBP, ACTL6A, ACTRT1, AKIRIN1, AMMECR1, AMMECR1L, ANK2, ANKRD13A, ANKRD13B, ANKRD13C, ANKRD13D, ANKRD16, ANKRD52, AP5Z1, ARL16, ARMC12, ARMC9, ARMCX1, ATP2A2, ATP5ME, ATP5MF, ATP5MG, ATP5MJ, ATP5MK, B4GALNT3, B4GALNT4, BANF1, BANF2, BICRA, BICRAL, BLTP2, BPIFB2, BPIFB3, BPIFB4, BPIFB6, BRD9, BROX, BTF3, BUD23, BYSL, C17orf75, CABP7, CAMK1G, CAMLG, CATSPERE, CAV1, CCDC17, CCDC181, CENPB, CEP170, CFAP210, CFAP61, CFAP77, CHD2, CHIC2, CISD3, CIZ1, CKAP2L, CLEC14A, CMC1, CMC2, CMIP, CMKLR2, CMSS1, CMTM4, CMYA5, CNPY1, COA4, COA6, COA7, COIL, COLGALT1, COLGALT2, COPS5, CORO6, COX18, COX20, COX6B2, COX8C, CR1L, CR2, CREB1, CREB3, CRELD2, CRISP2, CROCC, CTAG2, CTDP1, CUX1, CWF19L1, CYS1, DBNDD1, DCAF4L2, DCBLD1, DDX3Y, DDX43, DEF6, DENND2B, DENND2C, DENND2D, DERL1, DGCR6L, DIMT1, DRC3, DRG1, DRG2, DUX4, DYNLT4, DYRK1A, DZANK1, EBLN1, EEIG1, EFCAB7, EFHD2, EGFR, EHBP1L1, ELAVL1, EMC7, ENKUR, EPN3, ERCC6, ERICH3, EWSR1, EXOSC10, FAM124B, FAM168B, FAM177A1, FAM181A, FAM181B, FAM220A, FAM222B, FAM76B, FAM8A1, FAM91A1, FBXO27, FBXO28, FBXO31, FBXO42, FBXO46, FCGBP, FCRL5, FDCSP, FHDC1, FIBCD1, FILIP1, FNDC1, FNDC3B, FRG1, FRMD8, FUS, GAREM1, GAREM2, GARIN2, GARIN3, GAS2L2, GATAD2B, GIMAP4, GIMAP5, GIMAP6, GLG1, GLT8D2, GLYATL3, GOLIM4, GOLM1, GON7, GPN1, GPN2, GPN3, GPRASP2, GRAMD1A, GRAMD1B, GRAMD1C, GRAMD2A, GRIP1, GRIP2, GTF2B, GTF2F1, GTF2F2, GUCD1, GYPA, GYPB, GYPC, GYPE, HDDC3, HERC2, HERPUD1, HSDL1, HSPA8, HSPB9, IGFL2, IQCE, IQCJ-SCHIP1, IRAG1, ISG15, ITK, ITPRID2, ITSN1, JMJD7, JMJD8, KATNIP, KCP, KDM8, KDR, KIR2DL5A, KIR2DL5B, KLC4, KLF8, KLHDC2, KTI12, L3HYPDH, LACC1, LAD1, LAGE3, LANCL1, LAPTM4A, LAYN, LMBRD2, LMNA, LNP1, LRBA, LRP2BP, LRRC19, LRRC2, LRRC25, LRRC42, LRRC45, LRRC59, LRRTM4, LTV1, LYSMD3, MAGEA11, MAK16, MAP3K15, MAPK1, MDM2, MEX3A, MICOS10, MLANA, MOB4, MORF4L1, MPP3, MPRIP, MRFAP1, MRO, MROH1, MS4A12, MS4A4A, MTHFSD, MTREX, MTRFR, MYCT1, MYLK, MYLK4, MYO5C, MZT2A, MZT2B, NACA, NCLN, NDRG2, NEDD1, NEDD4, NEK2, NEURL4, NMRAL1, NOB1, NOC4L, NOL4, NOL7, NOMO1, NOMO2, NOMO3, NOP9, NSA2, NTMT1, NTMT2, NUCLEOLIN, NUDT22, NUFIP2, NXPH1, OCIAD2, OPTC, OSCP1, OSGEP, PADI3, PALM2AKAP2, PARP12, PDCL2, PDLIM2, PDZK1IP1, PEBP4, PHGR1, PHLDB3, PHYHIP, PIH1D1, PITHD1, PLEKHN1, PLXDC1, PLXDC2, PNCK, PNO1, POGLUT2, POGLUT3, POLR2A, POLR2B, POLR2C, POLR2D, POLR2E, POLR2F, POLR2G, POLR2H, POLR2I, POLR2J, POLR2K, POLR2L, POLR2M, PPP1CC, PPP1R12A, PPP1R18, PPP1R42, PPP3R2, PPP4R2, PPP4R3A, PPP4R3B, PPP6C, PPP6R3, PRKD1, PRMT1, PSME3, PSME3IP1, PSMG3, PTBP1, PWWP2A, PWWP2B, RAB13, RABAC1, RABGAP1L, RABL6, RACK1, RAD54L2, RANBP10, RANBP9, RAVER1, RBM10, RBM48, RBM5, RBP7, RC3H2, RHBDL2, RHBDL3, RIGI, RIOK2, RNF122, RNF145, RNF157, RNF166, RNF24, RPAP1, RPAP3, RPL22L1, RPS10, RPS12, RPS19, RPS2, RPS20, RPS21, RPS27A, RPS29, RPS3, RPSA, RRP12, RRP15, RUVBL1, RUVBL2, S100A3, S100A5, S1PR2, SCAPER, SCHIP1, SCO1, SCO2, SEL1L, SELENOH, SERPINF1, SEZ6L2, SFN, SH3GLB1, SH3GLB2, SHBG, SIKE1, SIRPB1, SIRT1, SLAIN1, SLAIN2, SLC22A2, SLC49A4, SLC4A1, SLC5A2, SLX9, SMARCA4, SMARCC1, SMARCD3, SMIM1, SNTB2, SORT1, SPACA9, SPATA12, SPATC1, SPATS2L, SPEF2, SPMIP7, SQSTM1, SRL, SS18, SSR4, STAT3, STAU2, STIM1, STIP1, STK26, STMP1, SUGCT, SYVN1, TAF15, TAFA1, TAFA5, TBCEL, TBK1, TECTB, TENT4B, TEPSIN, TEX13A, THNSL1, THSD1, TIMCC, TLCD1, TM4SF5, TMEM134, TMEM139, TMEM147, TMEM174, TMEM177, TMEM184A, TMEM240, TMEM47, TMEM59, TMEM59L, TMPO, TOP2A, TOR1A, TOR1AIP2, TP53RK, TPRKB, TRAPPC13, TRAPPC2, TRAPPC3, TRAPPC4, TRIM25, TRIM48, TRMT112, TRPC3, TRPC6, TTC39A, TUBG1, TUBGCP2, TUBGCP3, TUBGCP4, TUBGCP5, TUBGCP6, UBA1, UBE2D2, UBE2J1, UBTD2, USP5, USP7, VAPB, VEGFA, VPS35, WDFY4, WDR11, WDR90, XKR4, XKR9, YIPF1, YIPF2, YIPF3, YIPF4, YIPF6, YY1, ZBED4, ZC3H18, ZCCHC17, ZCCHC3, ZCCHC7, ZNF365, ZNHIT2
